Paper: PMC9360195
Gene lists read by software from the paper's tables and supplementary files (Rummagene). Names were converted to human gene symbols, whatever the organism studied; row order is not kept.

Column: ALZ-18-1765-s001.xlsx-Cluster_0_Homeo-5X-Gene_P522RxMG_WTxMG
Caption: differentially expressed genes. Additionally, subsequent analysis identified a small cell population (543 cells; Figure **S11**)  Supplementary information  Click here for additional data file
Genes (110): ABCG2, ADAR, APOC2, ARPC1B, ATP5F1E, ATP5ME, ATP5MF, ATP5MK, BST2, C1orf56, CCL3, CCL4, CCL4L2, CD74, CDC42SE1, CKLF, CTNNB1, CXCL10, DPYSL2, EIF2AK2, EPSTI1, FOLR2, FYB1, GABARAP, GOLIM4, GPR34, H2BC15, H4C3, HERC5, HLA-A, HLA-DPA1, HLA-DPB1, HLA-DRA, HLA-DRB1, HNRNPH1, HSP90AA1, HSP90AB1, HSPA1A, HSPA1B, IFI27, IFI44, IFI44L, IFI6, IFIT1, IFIT2, IFIT3, IFITM3, IL1B, IRF7, IRF9, ISG15, JUN, KRTCAP2, LAP3, LGALS3BP, LTC4S, LY6E, LYVE1, MAFB, MEF2C, MICOS10, MIF, MT-CO3, MT-CYB, MT-ND1, MT-ND4, MT-ND4L, MX1, MX2, NDUFA13, NDUFA3, NDUFB1, NMT1, OAS1, OAS2, OLR1, P2RY12, PARP14, PARP9, PET100, POU2F2, PPM1K, PPP1CB, RBM6, RNF213, RPL13A, RPL26, RPL36A, RPL39, RPS10, RPS2, RPS20, RPS21, RPS27, SAMD9L, SF1, SLC9A9, SP110, SRSF6, STAB1, STAT1, TMA7, TNFSF13B, TRIM22, TRIM56, TRMT1, TYMP, UQCR10, UQCR11, XAF1

Column: ALZ-18-1765-s001.xlsx-Cluster_1_MHCII-5X-Gene_P522RxMG_WTxMG
Caption: differentially expressed genes. Additionally, subsequent analysis identified a small cell population (543 cells; Figure **S11**)  Supplementary information  Click here for additional data file
Genes (109): ABCG2, ADAR, ALOX5AP, APOC2, ARPC1B, ATP5ME, ATP5MF, C1orf56, CCL2, CCL3, CCL4, CCL4L2, CDC42SE1, CKLF, CSKMT, CTNNB1, CXCL10, DPYSL2, EIF2AK2, EPSTI1, FOLR2, FYB1, GBP1, GPR34, H2BC15, HLA-A, HLA-DPB1, HNRNPH1, HSP90AA1, HSP90AB1, HSPA1B, IER3, IFI27, IFI44, IFI44L, IFI6, IFIT1, IFIT2, IFIT3, IFITM2, IFITM3, IL1B, IRF7, ISG15, JUN, KRTCAP2, LAP3, LGALS3BP, LTC4S, LY6E, MAFB, MDM4, MEF2C, MICOS10, MT-CO3, MT-CYB, MT-ND1, MT-ND4, MT-ND4L, MT-ND5, MT2A, MX1, MX2, NDUFA13, NDUFA3, NDUFB1, NINJ1, NME3, NMT1, OAS1, OAS2, OAS3, P2RY12, PARP14, PARP9, PET100, PLSCR1, POU2F2, PPM1K, PPP1CB, PSMB9, PSME2, RBM6, RGS18, RNF213, RPL13A, RPL36A, RPL7, RPLP0, RPS10, RPS2, RPS20, RPS21, SAMD9L, SCIN, SERPING1, SLC9A9, SP110, SRSF6, STAB1, STAT1, TMA7, TNFSF13B, TRIM22, TRIM56, TRMT1, TYMP, UQCR11, XAF1

Column: ALZ-18-1765-s001.xlsx-Cluster_2_DAM-5X-Gene_P522RxMG_WTxMG
Caption: differentially expressed genes. Additionally, subsequent analysis identified a small cell population (543 cells; Figure **S11**)  Supplementary information  Click here for additional data file
Genes (144): ADAR, ALOX5AP, APOC2, APOL6, ARPC1B, ATF5, ATP5F1E, ATP5IF1, ATP5ME, B2M, BCL2A1, BST2, C12orf75, C1orf56, CCL2, CCL3, CCL4, CCL4L2, CDC42SE1, CKLF, CPVL, CTNNB1, CXCL10, DNAJA1, DPYSL2, EIF2AK2, EPSTI1, FABP5, FCGRT, FOLR2, GABARAP, GAL3ST4, GBP1, GOLIM4, GPR34, H1-10, HAMP, HERC5, HLA-A, HLA-C, HLA-DPA1, HLA-DPB1, HLA-DRA, HNRNPH1, HSP90AA1, HSP90AB1, HSPA1B, IER3, IFI27, IFI35, IFI44, IFI44L, IFI6, IFIT1, IFIT2, IFIT3, IFITM2, IFITM3, IL1B, IL4I1, IRF1, IRF7, IRF9, ISG15, ITM2B, JUN, KLF6, KRTCAP2, LAP3, LDHA, LGALS1, LGALS3BP, LIPA, LPAR6, LTC4S, LY6E, MAFB, MDM4, MEF2C, MICOS10, MT-CO3, MT-CYB, MT-ND1, MT-ND4L, MT-ND5, MT2A, MX1, MX2, NAMPT, NDUFA13, NINJ1, NME3, NMT1, OAS1, OAS2, OAS3, OLFML3, P2RY12, PARP14, PARP9, PET100, PLSCR1, POU2F2, PRELID1, PSMB9, PSME2, RBM6, RIN2, RNASET2, RNF213, RPL13A, RPL26, RPL36A, RPL39, RPL7, RPLP0, RPS10, RPS2, RPS20, RPS21, RPS27, SAMD9L, SERPING1, SLC4A7, SLC9A9, SP110, SPP1, SRGAP2, SRSF6, STAB1, STAT1, TAP1, TM6SF1, TNFSF13B, TRA2A, TRIM22, TRMT1, TYMP, UBE2L6, UQCR10, UQCR11, WARS1, XAF1, YPEL3

Column: ALZ-18-1765-s001.xlsx-Cluster_3_IFN-5X-Gene_P522RxMG_WTxMG
Caption: differentially expressed genes. Additionally, subsequent analysis identified a small cell population (543 cells; Figure **S11**)  Supplementary information  Click here for additional data file
Genes (135): ABCG2, ACADVL, ACTG1, ADAR, ALOX5AP, AOAH, APOC2, ARPC1B, ATP5ME, BCL2A1, C1orf162, C1orf56, CCL2, CCL3, CCL4, CD302, CD74, CDC42SE1, CKLF, CSKMT, CTNNB1, CXCL10, DNAJA1, DPM3, DPYSL2, EIF2AK2, FABP5, FCGRT, FMC1, FOLR2, FPR1, GABARAP, GAL3ST4, GBP1, GOLGA4, GOLIM4, GPR34, HLA-DPA1, HLA-DPB1, HLA-DRA, HLA-DRB1, HNRNPH1, HSP90AA1, HSP90AB1, HSPH1, IER3, IFI27, IFI44L, IFI6, IFIT1, IFIT2, IFIT3, IFITM2, IFITM3, IL1B, IL4I1, IRF1, ISG15, JUN, KRTCAP2, LAP3, LGALS1, LGALS3BP, LMO2, LPAR6, LTC4S, LY6E, LYVE1, MAF, MAFB, MDM4, MEF2C, MICOS10, MT-CO3, MT-CYB, MT-ND1, MT-ND4, MT-ND4L, MT2A, MTLN, MX1, NDUFA13, NINJ1, NMT1, NT5C, OAS2, OAS3, OLFML3, OLR1, OTULINL, P2RY12, PARP14, PDPN, PET100, PIP5K1B, PLSCR1, POU2F2, PPP1CB, PSMB9, PSME2, RBM6, RGS18, RIN2, RPL13A, RPL36A, RPL7, RPS10, RPS2, RPS20, RPS21, SAMD9L, SCIN, SERPING1, SLC4A7, SLC9A9, SOCS6, SP110, SRGAP2, SRGAP2C, SSB, STAB1, TAP1, TLE4, TM6SF1, TMEM258, TNFSF10, TNFSF13B, TRMT1, TYMP, UQCR11, VSIR, WARS1, WLS, XAF1, YPEL3

Column: ALZ-18-1765-s001.xlsx-Cluster_4_Cytokine-5X-Gene_P522RxMG_WTxMG
Caption: differentially expressed genes. Additionally, subsequent analysis identified a small cell population (543 cells; Figure **S11**)  Supplementary information  Click here for additional data file
Genes (452): ABCG2, ACER3, ACSL1, ACTB, ACTG1, ACY3, ADAM28, ADAR, ADGRE2, ADORA3, ALAS1, ALOX5AP, ANKRD22, AOAH, APOC1, APOC2, APOL6, ARGLU1, ARHGAP4, ARPC1B, ARRB2, ATF3, ATF5, ATP5IF1, ATP5ME, B2M, BATF, BATF3, BAZ1A, BCL2A1, BCL3, BCL6, BST2, C12orf57, C12orf75, C1QBP, C1orf162, C1orf56, CASP4, CCDC66, CCDC85B, CCL2, CCL3, CCL3L1, CCL4, CCL4L2, CCL8, CCNL1, CCR1, CCS, CCT3, CCT6A, CD14, CD274, CD302, CD40, CD48, CD74, CD83, CD99, CDC42SE1, CDKN1A, CEBPA, CEBPB, CFL1, CGAS, CH25H, CHCHD7, CHST11, CHSY1, CIRBP, CITED2, CKB, CKLF, CLIC1, CNPY3, COMMD6, CPEB4, CPQ, CPVL, CREB3L2, CSF1R, CSF2RA, CST3, CTNNB1, CTSC, CTSL, CUL1, CUTA, CX3CR1, CXCL10, CXCL11, CYCS, CYFIP1, CYSLTR1, DDT, DDX21, DDX60L, DNAJA1, DNAJB1, DNAJC2, DPM3, DPYSL2, DUSP2, DYNLT1, EIF2AK2, EIF3A, EIF4A1, EIF5, EIF5A, EML4, ENG, ENO1, ENTPD1, EPSTI1, ETV6, EVI2A, FABP5, FCGR1A, FCGR3A, FCGRT, FOLR2, FPR1, FRMD4B, FSCN1, FTH1, GABARAP, GADD45B, GAL3ST4, GBP1, GBP2, GBP3, GBP4, GCC2, GCH1, GK, GLIPR1, GOLGA4, GOLIM4, GPR183, GPR34, GPR84, GPX4, GRAMD1A, GRB2, H1-10, HAMP, HAPLN3, HELZ2, HESX1, HLA-A, HLA-C, HLA-DPA1, HLA-DPB1, HLA-DQB1, HLA-DRA, HLA-DRB1, HNRNPH1, HP1BP3, HPGDS, HSP90AA1, HSP90AB1, HSPA1A, HSPA1B, HSPA5, HSPA8, HSPB1, HSPD1, HSPE1, HSPH1, HTRA1, ICAM1, IER3, IER5, IFI27, IFI35, IFI44, IFI44L, IFI6, IFIH1, IFIT1, IFIT2, IFIT3, IFITM2, IFITM3, IFNGR1, IL16, IL1A, IL1B, IL1RN, IL27, IL3RA, IL4I1, IL6, INKA1, IPCEF1, IRF1, IRF2BP2, IRF7, ISG15, ISG20, ITM2B, ITM2C, JUN, KDM6B, KLF6, KPNB1, KRTCAP2, LACTB, LAMP1, LAP3, LCP2, LDHA, LGALS3BP, LIMK2, LIPA, LITAF, LMO2, LPAR6, LTC4S, LY6E, LY86, LYL1, LYN, LYVE1, MAF, MAFB, MANF, MCL1, MDM4, MEF2A, MEF2C, MGST2, MICOS10, MIS18BP1, MRC1, MT-CO3, MT-CYB, MT-ND1, MT-ND3, MT-ND4L, MT2A, MTHFD2, MX1, MX2, N4BP2L2, NAMPT, NCK2, NDFIP1, NDUFA1, NDUFA13, NDUFA3, NDUFB1, NECTIN2, NFKB1, NFKB2, NFKBIA, NFKBIZ, NINJ1, NME1, NME3, NMT1, NPM1, NT5C, NT5C3A, OAS1, OAS2, OAS3, OASL, OLFML3, ORAI3, OSTF1, OTULINL, P2RY12, P2RY13, PAG1, PALD1, PARP14, PDCD4, PDE4B, PDIA3, PDPN, PET100, PFN1, PHACTR1, PILRA, PIM1, PIM3, PIP5K1B, PLAAT4, PLAUR, PLEK, PLSCR1, PLXDC1, PMEPA1, PNP, POLD4, POU2F2, PPA1, PPM1K, PPP1R15A, PPP1R35, PPP6R2, PPT1, PRELID1, PSMA3, PSMA4, PSMB9, PSME1, PSME2, PTGER4, PTPN1, PTPN2, QPRT, RAB3IL1, RAN, RAPGEF2, RB1, RBM6, RCN3, REL, REX1BD, RGL1, RGL2, RGS10, RGS16, RGS18, RHOB, RIGI, RIN2, RNASE6, RNASET2, RNF130, RNF166, RNF213, RPL13A, RPL22, RPL26, RPL30, RPL34, RPL36, RPL36A, RPL37, RPL39, RPL41, RPL6, RPS10, RPS15A, RPS20, RPS21, RPS24, RPS27, RPS28, RPS29, RSRP1, RUNX1, S100A8, S100A9, SAMD9L, SCIN, SELPLG, SERPINB1, SERPINF1, SERPING1, SESN3, SFMBT2, SHFL, SIGLEC1, SIGLEC10, SIPA1, SLC11A1, SLC2A3, SLC31A2, SLC39A10, SLC4A7, SLC7A8, SLC9A9, SLCO2B1, SOCS1, SOCS3, SOD2, SORL1, SP110, SPP1, SPSB3, SRGAP2, SRGAP2B, SRI, SRSF5, SRSF6, SSB, SSBP2, STAB1, STAT1, STAT3, STING1, STMN1, STOM, SUCNR1, SUSD3, SYPL1, TAL1, TAP1, TAP2, TECR, TGFBR1, TIAL1, TIAM1, TIFA, TLR2, TLR7, TM6SF1, TMBIM4, TMEM119, TMEM176A, TMEM176B, TMEM256, TMEM258, TMEM59, TMT1A, TNF, TNFAIP2, TNFAIP3, TNFSF10, TNFSF13B, TPM3, TREM2, TRIM22, TRMT1, TUBA1B, TYMP, UBE2A, UBE2J1, UBE2L6, UQCR10, UQCR11, USP18, VAMP5, VASP, VMP1, VSIR, WARS1, WSB1, XAF1, YBX3, YPEL3, YWHAH, ZC3HAV1, ZFP36, ZFP36L1, ZFP36L2, ZFTRAF1

Column: ALZ-18-1765-s001.xlsx-Cluster_5_Humanin-5X-Gene_P522RxMG_WTxMG
Caption: differentially expressed genes. Additionally, subsequent analysis identified a small cell population (543 cells; Figure **S11**)  Supplementary information  Click here for additional data file
Genes (127): ABCG2, ACADVL, ADAR, APOC2, ARPC1B, ATP5MK, B4GALT1, C12orf57, C1orf56, CAMK2N1, CCL3, CCL4, CCL4L2, CD74, CDC42SE1, CKLF, COX8A, CTNNB1, CXCL10, DDX60L, DPM3, EGFL7, EIF2AK2, EPSTI1, FOLR2, FYB1, GAL3ST4, GOLGA4, GOLIM4, GPR183, GPR34, H2BC15, HLA-A, HLA-DMA, HLA-DPA1, HLA-DPB1, HLA-DRA, HNRNPH1, HSP90AA1, HSP90AB1, HSPA1A, HSPA1B, HSPB1, IFI27, IFI44, IFI44L, IFI6, IFIT1, IFIT2, IFIT3, IFITM3, IGBP1, IL1B, IRF7, ISG15, JUN, KRTCAP2, LAP3, LGALS3BP, LTC4S, LY6E, LYVE1, MAFB, MDM4, MEF2C, MICOS10, MRC1, MT-CO3, MT-CYB, MT-ND1, MT-ND4, MT1M, MT3, MX1, MX2, NDUFA13, NDUFA3, NDUFC1, NINJ1, NMT1, OAS1, OAS2, OAS3, OLR1, OXA1L, P2RY12, PARP14, PARP9, PAXX, PET100, PLSCR1, POU2F2, PPP1CB, PRKD3, PSME2, RBM6, RGS18, RNF213, RPL13A, RPL36A, RPL39, RPS10, RPS2, RPS20, RPS21, SAMD9L, SLC9A9, SOCS6, SRGAP2C, SRSF6, SSB, STAB1, STAT1, TGFB1, TMA7, TNFSF13B, TRIM22, TRIM25, TRMT1, TTC9C, TYMP, UBE2L6, UQCR10, UQCR11, WTAP, XAF1, YWHAE

Column: ALZ-18-1765-s001.xlsx-Cluster_0_Homeo1-WT-Gene_P522RxMG_WTxMG
Caption: differentially expressed genes. Additionally, subsequent analysis identified a small cell population (543 cells; Figure **S11**)  Supplementary information  Click here for additional data file
Genes (162): ABCG2, ACY3, ADRB2, ALOX5AP, APLP2, APOC1, APOC2, ATOX1, ATP5F1E, ATP5MC2, ATP5ME, ATP5MK, ATP6AP2, B2M, BIN1, BLOC1S1, C1orf54, C1orf56, CACYBP, CALR, CANX, CCL4, CCT3, CD63, CD74, CDC42SE1, CEBPB, CH25H, CIMAP1B, CITED2, CLEC7A, COX6B1, COX7C, CST3, CX3CR1, CXCL10, DNAJA1, DNAJB1, DUSP1, EGFL7, FCGRT, FKBP2, FKBP4, FOLR2, FOS, FOSB, FSCN1, GABARAP, GAL3ST4, GATM, GPR183, H1-2, H2AC6, H4C3, HCST, HERPUD1, HLA-DMA, HLA-DPA1, HLA-DPB1, HLA-DQA2, HLA-DRA, HLA-DRB1, HLA-DRB5, HLA-F, HNRNPH1, HPSE, HSP90AA1, HSP90AB1, HSP90B1, HSPA1A, HSPA1B, HSPA5, HSPA6, HSPA8, HSPB1, HSPH1, HTRA1, IER2, IER3, IFI27, IFI44, IFI44L, IFI6, IFIT1, IFIT3, IFITM3, IL3RA, IPCEF1, IRF7, ISG15, ITM2C, JUN, JUND, KLF2, LAMP1, LAPTM5, LGALS1, LY6E, LY96, LYVE1, MANF, MLEC, MRC1, MT-ATP6, MT-CO1, MT-CO3, MT-CYB, MT-ND1, MT-ND4, MT-ND5, MT2A, MX1, NDUFB1, NSA2, OTUD1, PDIA3, PDIA4, PDIA6, PLD3, PLD4, PPIB, PRKCA, RBX1, RHOB, RPL12, RPL13A, RPL14, RPL28, RPL36, RPL36A, RPL39, RPL41, RPN1, RPN2, RPS10, RPS20, RPS21, RPS26, RPS28, S100A11, SARAF, SCIN, SDF2L1, SPCS2, SRSF7, STAT1, STIP1, STMN1, TBCA, TMEM258, TMSB10, TPT1, TRIM22, TYMP, UBB, UBC, UQCR10, UQCR11, VSIR, XAF1, XBP1, ZFP36L2

Column: ALZ-18-1765-s001.xlsx-Cluster_1_IFN-WT-Gene_P522RxMG_WTxMG
Caption: differentially expressed genes. Additionally, subsequent analysis identified a small cell population (543 cells; Figure **S11**)  Supplementary information  Click here for additional data file
Genes (170): ABCG2, ACY3, ADAP2, ADORA3, ADRB2, AHSA1, ALOX5AP, APLP2, APOC1, APOC2, APOE, ATOX1, ATP5F1E, ATP5MC2, ATP5ME, ATP5MF, ATP5MK, ATP6V1F, B2M, BLOC1S1, BST2, BTG2, C1orf162, C1orf54, CACYBP, CALR, CANX, CCT3, CD74, CHORDC1, CLEC7A, COMMD6, COX6B1, COX7C, CSF1R, CST3, CX3CR1, CXCL10, DBI, DDIT3, DNAJA1, DNAJB1, DNAJB11, DUSP1, EGFL7, EIF3E, FCGR2A, FCGRT, FKBP2, FKBP4, FOLR2, FOS, FOSB, FSCN1, GAL3ST4, GAPDH, GPR183, H1-2, H2AC6, HAMP, HCST, HERPUD1, HLA-DMA, HLA-DPA1, HLA-DPB1, HLA-DQA1, HLA-DQA2, HLA-DRA, HLA-DRB1, HLA-DRB5, HMGN2, HNRNPH1, HSP90AA1, HSP90AB1, HSP90B1, HSPA1A, HSPA1B, HSPA5, HSPA6, HSPA8, HSPB1, HSPD1, HSPH1, HTRA1, IER2, IER3, IFI27, IL18, IL3RA, IPCEF1, ITM2C, JAG1, JUN, JUNB, JUND, KLF2, LAPTM5, LGALS1, LPAR5, LY96, LYL1, LYVE1, MANF, METTL21A, MIF, MLEC, MRC1, MRPS6, MT-ATP6, MT-CO3, MT-CYB, MT-ND1, MT-ND2, MT1X, MT2A, NDUFB1, NUP214, P4HA1, PDIA3, PDIA4, PDIA6, PLD3, PLD4, PPIA, PPIB, PTAFR, RBX1, RHOB, RPL12, RPL13A, RPL14, RPL26, RPL28, RPL36, RPL36A, RPL39, RPL41, RPN1, RPN2, RPS10, RPS12, RPS15, RPS20, RPS21, RPS26, RPS28, S100A11, SARAF, SCIN, SDF2L1, SERF2, SFT2D2, SPATS2L, SRSF7, STIP1, STMN1, TBCA, TGFB1, TMSB10, TNFRSF1B, TNFSF10, TPT1, UBB, UBC, UQCR10, UQCR11, UQCRH, VSIR, XBP1, ZFP36L2

Column: ALZ-18-1765-s001.xlsx-Cluster_2_Homeo2-WT-Gene_P522RxMG_WTxMG
Caption: differentially expressed genes. Additionally, subsequent analysis identified a small cell population (543 cells; Figure **S11**)  Supplementary information  Click here for additional data file
Genes (182): ABCG2, ACY3, ADAP2, ADRB2, AHSA1, ALOX5AP, APOC1, APOC2, ARL6IP5, ATOX1, ATP5F1E, ATP5MC2, ATP5ME, ATP5MK, B2M, BCAP31, BIN1, BLOC1S1, C1orf54, CACYBP, CALR, CANX, CAPG, CCL2, CCND1, CCT3, CCT6A, CD37, CD74, CDC42SE1, CEBPB, CH25H, CIMAP1B, CITED2, CLEC7A, COX6B1, COX7C, CSF1R, CST3, CX3CR1, CXCL10, CYTH4, DDOST, DDX5, DNAJA1, DNAJB1, DNAJB6, DUSP1, EGFL7, FCGR3A, FCGRT, FKBP2, FKBP4, FOLR2, FOS, FOSB, FSCN1, GAL3ST4, GPR183, H1-0, H1-2, H2AC25, H2AC6, HCST, HERPUD1, HLA-DMA, HLA-DPA1, HLA-DPB1, HLA-DQA2, HLA-DRA, HLA-DRB1, HLA-DRB5, HMGN2, HNRNPH1, HSP90AA1, HSP90AB1, HSP90B1, HSPA1A, HSPA1B, HSPA5, HSPA6, HSPA8, HSPB1, HSPH1, HTRA1, IER3, IFI27, IFI44, IFI44L, IFI6, IFIT1, IFIT3, IFITM3, IKZF1, IL18, IL3RA, IPCEF1, IRF7, ISG15, ITM2C, JUN, JUND, KLF2, LAMP1, LAPTM5, LGALS1, LPAR5, LY6E, LY96, LYVE1, MANF, MLEC, MRC1, MRPS21, MT-ATP6, MT-CO1, MT-CO3, MT-CYB, MT-ND1, MT-ND4, MT-ND5, MT2A, MX2, MYO1F, NDUFB1, NPM1, NSA2, OAS2, P2RY13, PCBP2, PDIA3, PDIA4, PDIA6, PLD3, PLD4, PPIA, PPIB, PSMB9, PTGS1, RBX1, RHOB, RPL12, RPL13A, RPL14, RPL28, RPL36, RPL36A, RPL39, RPL41, RPN2, RPS10, RPS15, RPS20, RPS21, RPS26, RPS28, RPS4Y1, S100A11, SAMD9L, SCIN, SDF2L1, SGK1, SMDT1, SPCS2, SRSF7, STAT1, STMN1, TBCA, TMEM258, TMSB10, TNFRSF1A, TNFRSF1B, TPT1, TYMP, UBC, UQCR10, UQCR11, VSIG4, VSIR, XAF1, XBP1, ZFP36L2

Column: ALZ-18-1765-s001.xlsx-Cluster_3_MHCII-WT-Gene_P522RxMG_WTxMG
Caption: differentially expressed genes. Additionally, subsequent analysis identified a small cell population (543 cells; Figure **S11**)  Supplementary information  Click here for additional data file
Genes (167): ACTG1, ACY3, ADRB2, AHSA1, ALOX5AP, APOC1, APOC2, ARL6IP5, ATOX1, ATP5F1E, ATP5MC2, ATP5ME, ATP5MF, ATP5MG, ATP5MK, ATP6V1F, B2M, BLOC1S1, C1orf162, C1orf54, CACYBP, CALR, CCL2, CD74, CDC42SE1, CEBPB, CEBPD, CH25H, CIMAP1B, COX6B1, COX7B, COX7C, CST3, CXCL10, DNAJA1, DNAJB1, DNAJB6, DUSP1, EGFL7, EPSTI1, FCGRT, FKBP2, FKBP4, FOLR2, FOS, FOSB, FSCN1, FTH1, GABARAP, GAPDH, GLRX, GPR183, H1-0, H1-2, H2AC6, HCST, HERPUD1, HLA-A, HLA-DPA1, HLA-DPB1, HLA-DQA2, HLA-DQB1, HLA-DRA, HLA-DRB1, HLA-DRB5, HMGN2, HNRNPH1, HSP90AA1, HSP90AB1, HSP90B1, HSPA1A, HSPA1B, HSPA5, HSPA6, HSPA8, HSPB1, HSPH1, HTRA1, IER2, IER3, IER5, IFI27, IFI44, IFI44L, IFI6, IFIT1, IFIT3, IFITM3, IPCEF1, ISG15, JUN, JUNB, JUND, KLF2, LGALS1, LGALS3BP, LY6E, LY96, LYVE1, MANF, MCOLN1, MIF, MT-ATP6, MT-CO3, MT-CYB, MT-ND1, MT-ND2, MT2A, MX2, MYO1F, NDUFA13, NDUFB1, NDUFB4, NICOL1, P2RY13, P4HA1, PCBP2, PDIA3, PDIA6, PHACTR1, PIH1D1, PILRA, PLAC8, PLD3, PLD4, PNRC1, PPIB, PSME2, RBX1, RGS10, RHOB, ROMO1, RPL12, RPL13A, RPL28, RPL36, RPL41, RPN2, RPS20, RPS21, RPS26, RPS28, S100A11, SDF2L1, SELENOH, SERF2, SERPING1, SLIRP, SRSF7, STAB1, STAT1, STIP1, TBCA, TMSB10, TNFRSF1A, TPT1, TRIM22, TUBB, TYMP, UBB, UBC, UQCR10, UQCR11, VSIR, XAF1, XBP1, ZFP36L2

Column: ALZ-18-1765-s001.xlsx-Cluster_4_DAM-WT-Gene_P522RxMG_WTxMG
Caption: differentially expressed genes. Additionally, subsequent analysis identified a small cell population (543 cells; Figure **S11**)  Supplementary information  Click here for additional data file
Genes (246): A2M, ABCG2, ACY3, ADAP2, ADRB2, ALOX5AP, APLP2, APOC1, APOC2, ATOX1, ATP5F1E, ATP5IF1, ATP5MC2, ATP5ME, ATP5MK, ATP6AP2, ATP6V1F, B2M, BCL2A1, BLOC1S1, C1orf52, C1orf54, CALR, CAMK2D, CANX, CAPG, CCL2, CCL3L1, CCT3, CD37, CD74, CD9, CDC42, CDK2AP2, CEBPB, CH25H, CIMAP1B, CITED2, CLEC7A, CLN5, CMTM7, COX6B1, COX6C, COX7A2, COX7C, COX8A, CRELD1, CRYBB1, CSF1R, CST3, CTSB, CTSH, CX3CR1, CYTH4, DAB2, DBI, DDIT3, DDX5, DNAJA1, DNAJC3, DUSP1, EGFL7, EIF5, EPSTI1, ERP44, FABP5, FCER1G, FCGR2A, FCGR3A, FCGRT, FKBP2, FKBP4, FOLR2, FOS, FOSB, FSCN1, FTH1, GAL3ST4, GAPDH, GAS6, GATM, GMFG, GNA15, GPR183, H1-2, H2AC25, HERC5, HERPUD1, HIGD2A, HLA-DMA, HLA-DPA1, HLA-DPB1, HLA-DQA2, HLA-DRA, HLA-DRB1, HLA-DRB5, HMOX1, HNRNPH1, HSP90AA1, HSP90AB1, HSP90B1, HSPA1A, HSPA1B, HSPA5, HSPA6, HSPA8, HSPB1, HSPD1, HSPH1, HTRA1, IER2, IER3, IFI27, IFI44, IFI44L, IFI6, IFIT1, IFIT3, IFITM3, IGF1, IKZF1, IL18, IL3RA, INKA1, IRF7, ISG15, ITM2C, JAG1, JUN, JUNB, JUND, KCNK6, KLF2, LAMP1, LAPTM5, LGALS1, LGALS3, LGALS3BP, LY6E, LY96, LYVE1, MANF, MATK, MCOLN1, MERTK, MIF, MLEC, MRC2, MT-ATP6, MT-CO1, MT-CO3, MT-CYB, MT-ND1, MT-ND2, MT-ND4, MT-ND5, MT2A, MX1, MX2, MYL6, NBL1, NDUFB1, NOP10, P2RY12, P2RY13, P4HA1, P4HB, PDIA3, PDIA4, PDIA6, PHACTR1, PLD3, PLD4, PLSCR1, POLR2L, POMP, PPIA, PPIB, PPP1CB, PRKCA, PSMB9, PSME2, PTAFR, RBX1, RGS10, RHOB, RNASE6, RPL12, RPL13A, RPL28, RPL36, RPL36AL, RPL39, RPL41, RPN2, RPS10, RPS12, RPS20, RPS21, RPS28, RSL24D1, S100A11, SARAF, SCAMP2, SCIN, SDF2L1, SEC11C, SERF2, SF1, SGK1, SH3BGRL, SLC7A8, SLCO2B1, SMDT1, SPCS2, SRSF7, STAB1, STAT1, STING1, SUSD3, SYT6, TBCA, TGFBR1, TLR4, TMEM119, TMEM256, TMEM258, TMSB10, TMSB4X, TNFRSF1A, TNFRSF1B, TPT1, TRIM22, TSPAN31, TYMP, UBC, UQCR10, UQCR11, VSIG4, VSIR, WASF2, WIPF3, XAF1, XBP1, YIPF3, ZFP36L2

Column: ALZ-18-1765-s001.xlsx-Cluster_5_Cytokine-WT-Gene_P522RxMG_WTxMG
Caption: differentially expressed genes. Additionally, subsequent analysis identified a small cell population (543 cells; Figure **S11**)  Supplementary information  Click here for additional data file
Genes (460): ABCA1, ABHD12, ABHD17A, ACO1, ACTB, ACTG1, ADAM28, AHCYL1, AHSA1, ALAS1, APOC1, APOC2, APOE, ARF4, ARF6, ARHGDIA, ARPC4, ASAH1, ASCL2, ATF3, ATOX1, ATP5F1E, ATP5IF1, ATP5MC2, ATP5MG, ATP5MK, BACH1, BAG3, BBLN, BLOC1S1, BLVRB, BNIP3L, BRD2, BST2, C1QB, C1orf122, C5orf15, CACNB4, CALR, CANX, CASP1, CCDC85B, CCL2, CCL3, CCL3L1, CCL4, CCL4L2, CCL8, CCNH, CCR1, CCT3, CCT5, CCT6A, CCT8, CD14, CD302, CD63, CD69, CDK2AP2, CEBPB, CH25H, CHCHD10, CHORDC1, CHST11, CLIC1, COMMD6, COPB1, COPS7A, COX7C, CPEB4, CREBRF, CRELD2, CSF2RA, CTNNB1, CTSL, CTSZ, CX3CR1, CXCL10, CXCL11, CYBC1, DCAF13, DDIT3, DDOST, DDRGK1, DDX21, DHRS9, DNAJA1, DNAJA4, DNAJB1, DNAJB11, DNAJB9, DNAJC2, DNAJC7, DOK1, DST, DUSP1, DUSP2, DUSP5, DYNLL1, EIF2S1, EIF3E, EIF3F, EIF4A1, EIF5, ENG, ENO1, ENY2, FAU, FCGR1A, FCGR2A, FCGR3A, FKBP2, FKBP4, FOSB, FPR1, FSCN1, GABARAP, GADD45B, GALNT1, GBP1, GBP4, GCA, GLRX, GMFG, GNAI2, GNB4, GPATCH4, GPBP1, GPR137B, GPR34, GRAMD1A, GRB2, GTF2B, GTPBP4, GYPC, H1-10, H1-2, H2AC6, H2AJ, H4C3, HAX1, HERC4, HERC5, HERPUD1, HLA-C, HM13, HMGB1, HMGCL, HMGN1, HNMT, HNRNPA3, HNRNPF, HNRNPH1, HSP90AA1, HSP90AB1, HSP90B1, HSPA1A, HSPA1B, HSPA4, HSPA5, HSPA6, HSPA8, HSPB1, HSPD1, HSPE1, HSPH1, HYOU1, IDO1, IFI27, IFI27L2, IFI35, IFIT1, IFIT2, IFIT3, IFITM2, IFITM3, IKBIP, IKZF1, IL18, IL1A, IL1B, IL1RN, ILF2, ISOC2, IST1, ITGB1, JMJD6, JTB, JUN, JUND, KANSL1, KDELR2, KIF20B, KLF2, KLF3, LAMTOR3, LAP3, LAPTM5, LAT2, LDHA, LGALS1, LGALS3BP, LIMK2, LMO2, LRRC59, LTC4S, LY6E, LYVE1, MACF1, MAFB, MANF, MAT2A, MBOAT7, MEF2A, MIDEAS, MIS12, MIS18BP1, MLEC, MPDU1, MRPL18, MS4A7, MSMO1, MT-ATP6, MT-CO3, MT-CYB, MT-ND1, MT-ND4L, MT1X, MT2A, MXD4, MYC, MYDGF, MYL12A, MYL12B, NACA, NDUFB1, NDUFB4, NDUFC1, NECTIN2, NFKBIA, NFKBIZ, NIBAN1, NME3, NOP56, NOP58, NPC2, OASL, OGFRL1, ORMDL2, OSM, OSTC, OTUB1, P2RY12, P4HA1, P4HB, PA2G4, PABPC1, PALD1, PCMTD1, PDCD2, PDCD4, PDCD7, PDIA3, PDIA4, PDIA6, PDK4, PET100, PFDN5, PGK1, PHACTR4, PHF23, PILRA, PIM1, PIM3, PLAUR, PLD3, PLEKHO1, PLIN3, PLTP, PNP, PNPT1, POU2F2, PPIB, PPP1R15A, PRELID1, PSMA5, PSME2, PTBP1, PTGES3, PTPN2, PYGL, QPRT, RABGAP1L, RASSF8, RBBP6, RGS1, RGS10, RGS18, RGS19, RHOB, RICTOR, RIGI, RIN2, RNH1, RPL11, RPL12, RPL13A, RPL14, RPL18A, RPL19, RPL22, RPL24, RPL26, RPL28, RPL29, RPL30, RPL32, RPL34, RPL35, RPL35A, RPL36, RPL36A, RPL37, RPL39, RPL41, RPN1, RPS10, RPS12, RPS13, RPS14, RPS15, RPS15A, RPS17, RPS18, RPS19, RPS19BP1, RPS20, RPS21, RPS23, RPS24, RPS25, RPS26, RPS27, RPS27L, RPS28, RPS29, RPS3, RPS4X, RPS4Y1, RPS8, RRP7A, RTN4, RUBCNL, RUNX1, S100A8, S100A9, SAMD9, SAMSN1, SARAF, SAT1, SCAMP4, SCN1B, SDF2L1, SEC11C, SEC61B, SELENOK, SELENOS, SELENOT, SERPINB9, SERPING1, SESN3, SF1, SFMBT2, SFT2D2, SLC11A1, SLC16A3, SLC1A5, SLC2A3, SLC35B1, SLC38A2, SLC39A10, SLC3A2, SLC4A7, SLC8A1, SMAP2, SMDT1, SMIM26, SNCA, SNX3, SOCS1, SPCS2, SPCS3, SPP1, SPTLC2, SREBF1, SRPRB, SRSF2, SRSF7, SRSF9, SSBP2, STIP1, STMN1, STOM, SUGT1, SURF4, SYF2, SYNGR1, TAP1, TAP2, TASL, TBC1D17, TBCA, TBL1XR1, TCF4, TCP1, TGM1, TICAM1, TIFA, TLE4, TLR7, TMED2, TMED9, TMEM107, TMEM109, TMEM14C, TMEM165, TMEM176A, TMEM176B, TMEM179B, TMEM258, TMEM50B, TNFAIP3, TNFRSF1A, TNFSF10, TOMM40, TPM3, TPT1, TUBA1A, TWF2, TYMP, UBB, UBC, UBE2J1, UQCR10, UQCR11, UQCRB, UQCRC1, UQCRH, USP16, VASP, VCP, VSIG4, WAPL, WSB1, XAF1, XBP1, YPEL3, ZBTB7A, ZFP36L1, ZNF593

Column: ALZ-18-1765-s001.xlsx-Bulk_DEG_5X-Gene_P522R_xMG_WT_xMG
Caption: differentially expressed genes. Additionally, subsequent analysis identified a small cell population (543 cells; Figure **S11**)  Supplementary information  Click here for additional data file
Genes (332): ABL2, ACER2, ACTL10, ACTR3, ADAM8, ADGRA3, ADGRE1, ADGRE2, ADPRH, AFMID, AHDC1, AHNAK2, AKR7A3, ALOX5, AMACR, AMOT, ANKRD36B, ARHGAP11A, ARHGEF17, ARPIN-AP3S2, ARRDC5, ASPM, ATP6V1A, ATRIP, B4GALT1, BIVM-ERCC5, BTN2A2, BTN3A1, BTN3A3, BUB1, C1QC, C4A, CALCOCO2, CAMK2D, CASP9, CC2D2B, CCL8, CCNA2, CCNB1, CCNB2, CCR5, CD5L, CD74, CDC20, CDC25C, CDC7, CDCA8, CDCP1, CDK1, CEBPZOS, CECR2, CENPA, CEP55, CHD6, CIITA, CLEC2D, CMKLR1, CNOT3, COL8A1, CORO1C, CPEB4, CSF2RB, CSRNP2, CTDP1, CYP46A1, CYTH1, DAG1, DCAF7, DDX54, DEDD, DENND5A, DHCR24, DLGAP5, DRC4, DSE, DTL, DTX3L, DYNC2I1, EDEM1, EFCAB10, EFCAB13, EFNA5, EFR3A, EHD1, ELF4, ELOVL5, ENDOD1, ENDOV, ENPP4, EPHB2, ERAP2, ETS1, FAM229A, FAM50B, FAM78A, FCGR3B, FCRL5, FGF23, FGL1, FHIT, FOXG1, FRK, FSIP2, FYTTD1, GCA, GCN1, GLIPR2, GLUL, GNA13, GOSR2, GPD2, GPR162, GRIN2C, GRWD1, H1-3, H2AC19, H3C1, H4C6, HACD4, HECTD4, HEPACAM, HLA-DMA, HLA-DMB, HLA-DOA, HLA-DPA1, HLA-DPB1, HLA-DQA1, HLA-DQA2, HLA-DQB1, HLA-DQB2, HLA-DRA, HLA-DRB1, HLA-DRB5, HMGA2, HPSE, HS2ST1, HS3ST1, HSD17B3, IER2, IER3, IKZF3, INSIG1, INSR, ISY1-RAB43, ITCH, ITGB7, JPT1, JUN, KBTBD12, KCNJ15, KIAA0040, KIAA1328, KIF20A, KIF2C, KIF4A, KIF6, KLF9, LAMA4, LAMP5, LECT2, LGALS9, LILRA1, LILRA2, LILRB1, LITAF, LONRF1, LRRC74B, LYN, LYRM1, LYST, MAB21L3, MAP3K9, MCF2L2, MCL1, MCUB, MDH2, METTL2A, MIMS1, MIPOL1, MRTFA, MT-CO2, MT-ND6, MTFR2, MTRR, MYH3, MYH7B, MYH9, MYO15B, NADK, NBPF20, NCAPD2, NCEH1, NDST1, NEDD1, NEDD4, NKD1, NPIPA8, NTRK3, NUP50, NXT2, NYNRIN, OCIAD2, OLFM2, PADI2, PAK1, PAQR8, PBX3, PCBD1, PCDHA10, PCDHA4, PCED1A, PCNX2, PEDS1-UBE2V1, PGAM5, PIK3AP1, PLCB1, PLEKHA5, PLK1, PLPP2, PLSCR1, PLXNA1, POGK, POGLUT1, PPARD, PPP1R12B, PPP1R15B, PPP2R3A, PRH1, PRKCI, PROX1, PRPS2, PRRG3, PSMD9, PTBP1, RAB8B, RABL3, RAC2, RASL10A, RAVER1, RBBP9, RCC2, RERE, RGCC, RHOB, RPS6KA6, RRP1B, SACK1D, SAMHD1, SCARB2, SCD5, SCIN, SH2B3, SHISA5, SLAMF8, SLC12A7, SLC16A10, SLC16A6, SLC35A4, SLC35C1, SLC7A5, SLFN13, SMG5, SNX10, SNX20, SOD2, SPART, SPATA13, SPDYA, SQOR, SRGAP1, STK40, STX11, STX16, SUPT6H, SZT2, TADA2B, TAF5L, THAP10, THEMIS2, TIGAR, TLR8, TMEM102, TMEM131L, TMEM140, TMEM191C, TMEM229B, TNRC6B, TOGARAM1, TOP2A, TPM4, TPX2, TRIB1, TRIM14, TRIM22, TRIM26, TRMT9B, TSC22D2, TSLIG3A, TSPAN14, TSPYL5, TTC4, TTC7A, TTLL12, TUBB4B, TXLNA, TYMS, UBE2C, UBE2O, UBR7, UBXN6, UNG, UPF2, USB1, USP53, VILL, VNN2, VSIG10L, WDR17, WDR82, ZBTB33, ZBTB42, ZFP14, ZMAT1, ZNF233, ZNF292, ZNF300, ZNF366, ZNF471, ZNF558, ZNF672, ZSCAN20, ZSCAN29

Column: ALZ-18-1765-s001.xlsx-Bulk_DEG_WT-Gene_P522R_xMG_WT_xMG
Caption: differentially expressed genes. Additionally, subsequent analysis identified a small cell population (543 cells; Figure **S11**)  Supplementary information  Click here for additional data file
Genes (52): ACOT1, ACOT2, ALAS2, CCDC146, CD74, CDK1, CEBPZOS, CLPB, CYTH3, DCST2, DLL1, DRC4, DYNC2H1, EDNRB, ENPP2, FAM50B, GGACT, GPAT3, H2AC19, H4C6, HBB, HBG2, HLA-DMA, HLA-DOA, HLA-DPA1, HLA-DPB1, HLA-DQA1, HLA-DQA2, HLA-DQB1, HLA-DRA, HLA-DRB1, HLA-DRB5, IAH1, IRF8, ITGB7, KBTBD12, NRG4, PBK, PCDHGB4, PCDHGC3, PDE12, PM20D1, PPID, PRC1, SCAMP5, SCIN, SPRY1, TOGARAM1, TSPYL2, ZNF300, ZNF311, ZNF558

Column: ALZ-18-1765-s001.xlsx-Cluster_7_-_Olah_et_al-Comparison_to_human_microglia_cluster_7_of_human_postmortem_brains_-_Olah_et_al_2020
Caption: differentially expressed genes. Additionally, subsequent analysis identified a small cell population (543 cells; Figure **S11**)  Supplementary information  Click here for additional data file
Genes (19): A2M, APOC2, ASAH1, CD37, CD63, CD74, CD9, CFD, CTSL, FCGR3A, HLA-DPA1, HLA-DPB1, HLA-DQA2, HLA-DRA, HLA-DRB1, LGMN, LIPA, MS4A7, TREM2
